Paper: PMC12089348
Gene lists read by software from the paper's tables and supplementary files (Rummagene). Names were converted to human gene symbols, whatever the organism studied; row order is not kept.

Column: 41467_2025_59871_MOESM1_ESM.pdf-1-Unnamed_0
Genes (5): CTNNB1, FBXW11, HRAS, KMT2D, RPL22

Column: 41467_2025_59871_MOESM1_ESM.pdf-2-Unnamed_0
Genes (7): CDKN1C, CTNNB1, CYLD, FBXW11, FGGY, IKBKB, PIK3CA

Column: 41467_2025_59871_MOESM1_ESM.pdf-4-Hugo_Symbol_Ensembl_v103
Genes (24): APC, AXIN1, AXIN2, BCL9, BTRC, CDK14, CSNK1A1, CTNNB1, DVL1, DVL2, DVL3, EP300, FBXW11, FBXW7, GSK3B, LRP5, LRP6, PYGO1, PYGO2, RNF43, SMARCA4, WWTR1, YAP1, ZNRF3

Column: 41467_2025_59871_MOESM1_ESM.pdf-6-Unnamed_0
Genes (7): BRCA1, BRCA2, EP300, MSH2, MSH6, PMS2, TSC1

Column: 41467_2025_59871_MOESM4_ESM.xlsx-Supp_Data_2a_-_BCA-Hugo_Symbol; 41467_2025_59871_MOESM4_ESM.xlsx-Supp_Data_2a_-_BCA-HGNC_ID
Genes (458): AARS1, ABCA7, ABCC6, ABHD8, ADAM23, ADAMTS16, ADAMTS9, ADAMTSL4, ADGRL2, AEBP1, AEBP2, AGPAT3, AKAP11, AKAP7, AKT1, ALAS1, ALDH1L2, ALG10B, ANK1, ANKHD1, ANKHD1-EIF4EBP3, ANKRD31, ANKRD36, ANKRD65, APOBEC3B, APOBR, ARHGAP32, ARHGAP35, ARID1B, ARR3, ASB2, ASCC1, ASH1L, ASPM, ATCAY, ATN1, ATP8B3, ATP9A, ATPAF1, ATRN, ATXN7, B3GALNT2, B4GALT2, B4GALT3, BARHL2, BCAS4, BCKDHB, BCO1, BEND2, BLTP3B, BNC1, BRPF1, BTBD2, BTD, C11orf68, C16orf95, C19orf33, C1RL, C1orf226, C4orf54, C6orf132, C6orf89, CACNA1B, CACNA2D4, CACNG1, CACNG7, CAMTA1, CARS2, CASKIN2, CASP7, CC2D2A, CC2D2B, CCDC14, CCDC141, CCDC154, CCDC60, CCDC88C, CD1A, CD8B, CDK9, CDKN1C, CELSR3, CENPV, CEP135, CEP152, CEP83, CFAP57, CHERP, CHRM3, CILP2, CLCNKA, CLDN14, COL11A2, COL13A1, COL2A1, COP1, COQ8A, CORO2A, CPEB4, CPNE8, CREBBP, CRELD2, CRYBG1, CSGALNACT1, CTNNA3, CTNNB1, CUBN, CYRIA, DALRD3, DCAF1, DCC, DCHS1, DDR2, DENND1C, DHX32, DLGAP5, DLK2, DMWD, DNA2, DNAH12, DNAH17, DNHD1, EHBP1, EIF1AX, EIF4A2, EIF4G1, ELAPOR1, ELAVL1, EN1, EPHA6, EQTN, ETFA, ETV4, EVA1C, EXOC7, F2, FAAH, FAM117B, FAM180A, FAM3A, FAM53B, FANCD2, FBLN7, FBXW11, FCGBP, FCHSD1, FDXACB1, FGD6, FGFBP2, FGGY, FKBP4, FLG, FLG2, FNBP4, FNDC7, FOXC1, FRMD5, FSIP2, FZD10, GAL3ST3, GAPDH, GAREM1, GBGT1, GDF9, GDPD2, GLCE, GLDN, GLS2, GNAQ, GOLGA4, GPC1, GPNMB, GPR101, GPRIN1, GRM7, GSTO2, GZMB, H1-4, HCLS1, HERC5, HEXB, HIVEP2, HLA-C, HLA-DQB2, HMCN1, HMCN2, HMGB1, HOMEZ, HS6ST2, IDE, IFNL3, IFT172, IGBP1C, ILF3, INHA, INTS1, IQGAP1, ITGB1, ITGB4, JMY, KANK4, KASH5, KAT6A, KCNC4, KCNH2, KCTD21, KDM4B, KDM6B, KHDRBS2, KIAA1217, KIAA2012, KIFAP3, KIFC1, KLK15, KMT2D, KMT5A, KMT5C, KRT10, KRT15, KRT2, KSR2, LARP1, LDB3, LENEP, LETM1, LIN52, LMTK2, LNPK, LRRC2, LRRC56, LRRC8C, LRRK2, LRTM3, LYG2, LYST, MAB21L4, MAGEL2, MAIP1, MAL, MAN2B2, MAP3K15, MAP3K9, MAP4, MAP4K4, MAPK15, MAST4, MED12, MEDAG, MEIOB, MESP1, MGAM, MGAM2, MIB1, MICALL2, MICB, MIDN, MIEF2, MISP, MMGT1, MMP8, MPZL2, MTF2, MTHFSD, MTMR7, MUC16, MUC4, MXRA5, MYBL2, MYH4, MYH9, MYO15A, NAIF1, NANOS1, NAPRT, NARF, NBEAL1, NCKAP1, NCOA2, NDUFC2, NDUFC2-KCTD14, NEK9, NEURL4, NFE2L3, NFKBIZ, NID2, NLRP5, NPEPL1, NRCAM, NRG2, NT5C, NUFIP1, NUP85, NUP93, OGT, OR1S2, OR2C3, OR5M3, OR6N2, OR7C2, OR8D1, OR9G1, OTOF, PABPC1, PAK2, PCCB, PCDH18, PCDHA9, PCDHGA2, PCDHGA7, PDC, PDIA4, PER1, PEX1, PFKL, PHLPP1, PIAS2, PIK3R1, PJA1, PLA2G4F, POLD3, PPIL1, PPP1R10, PPRC1, PROSER1, PSEN2, PSG4, PSMC5, PSMG2, PTCD3, PTH2R, PTPRF, PURA, RAC1, RALBP1, RANBP10, RAPGEF2, RASA1, RBBP8, RBM3, RCHY1, RELCH, RHOBTB2, RIPK1, RMDN3, RNF114, RNF14, RNF40, RPL13, RPL34, RSKR, RTTN, RUSF1, SACM1L, SATB1, SCAF1, SENP6, SETD2, SGCE, SH3BP4, SHARPIN, SHOX2, SHQ1, SHROOM4, SIRT4, SKOR2, SLC25A3, SLC25A41, SLC30A5, SLC35A1, SLC35A5, SLC41A1, SLC6A19, SOX13, SOX17, SOX18, SPG11, SPICE1, SPINK5, SPMAP2L, SPOCK3, SRSF1, SSH2, STAG2, SUGT1, SUSD1, SYNE1, SYT7, TAF3, TBX4, TEKT2, TENM3, TFAP2A, TGM6, THOC2, TLCD1, TLR5, TLR8, TMC5, TMEM185B, TMEM269, TMPRSS11A, TNPO3, TOM1, TRAF4, TRIM15, TRIM71, TRIML2, TRIP12, TRMT5, TRMT61A, TRPC5, TRPS1, TSFM, TTLL5, TTN, TXLNG, U2SURP, UBR4, UBR7, UNC5A, USP1, USP42, USP8, VGLL3, VPS11, VPS28, VPS9D1, VWF, WFDC2, WIPF3, WNT6, WRNIP1, XPNPEP3, XRN2, XRRA1, ZAN, ZDHHC17, ZFC3H1, ZFR2, ZFYVE26, ZNF121, ZNF140, ZNF253, ZNF292, ZNF326, ZNF429, ZNF527, ZNF559, ZNF570, ZNF595, ZNF606, ZNF716, ZNF778, ZNF782, ZNF804B, ZNF839, ZNF91, ZNFX1

Column: 41467_2025_59871_MOESM4_ESM.xlsx-Supp_Data_2a_-_BCA-Gene
Genes (456): AARS1, ABCA7, ABCC6, ABHD8, ADAM23, ADAMTS16, ADAMTS9, ADAMTSL4, ADGRL2, AEBP1, AEBP2, AGPAT3, AKAP11, AKAP7, AKT1, ALAS1, ALDH1L2, ALG10B, ANK1, ANKHD1, ANKHD1-EIF4EBP3, ANKRD31, ANKRD36, ANKRD65, APOBEC3B, APOBR, ARHGAP32, ARHGAP35, ARID1B, ARR3, ASB2, ASCC1, ASH1L, ASPM, ATCAY, ATN1, ATP8B3, ATP9A, ATPAF1, ATRN, ATXN7, B3GALNT2, B4GALT2, B4GALT3, BARHL2, BCAS4, BCKDHB, BCO1, BEND2, BLTP3B, BNC1, BRPF1, BTBD2, BTD, C11orf68, C16orf95, C19orf33, C1RL, C1orf226, C4orf54, C6orf132, C6orf89, CACNA1B, CACNA2D4, CACNG1, CACNG7, CAMTA1, CARS2, CASKIN2, CASP7, CC2D2A, CC2D2B, CCDC14, CCDC141, CCDC154, CCDC60, CCDC88C, CD1A, CD8B, CDK9, CDKN1C, CELSR3, CENPV, CEP135, CEP152, CEP83, CFAP57, CHERP, CHRM3, CILP2, CLCNKA, CLDN14, COL11A2, COL13A1, COL2A1, COP1, COQ8A, CORO2A, CPEB4, CPNE8, CREBBP, CRELD2, CRYBG1, CSGALNACT1, CTNNA3, CTNNB1, CUBN, CYRIA, DALRD3, DCAF1, DCC, DCHS1, DDR2, DENND1C, DHX32, DLGAP5, DLK2, DMWD, DNA2, DNAH12, DNAH17, DNHD1, EHBP1, EIF1AX, EIF4A2, EIF4G1, ELAPOR1, ELAVL1, EN1, EPHA6, EQTN, ETFA, ETV4, EVA1C, EXOC7, F2, FAAH, FAM117B, FAM180A, FAM3A, FAM53B, FANCD2, FBLN7, FBXW11, FCGBP, FCHSD1, FDXACB1, FGD6, FGFBP2, FGGY, FKBP4, FLG, FLG2, FNBP4, FNDC7, FOXC1, FRMD5, FSIP2, FZD10, GAL3ST3, GAPDH, GAREM1, GBGT1, GDF9, GDPD2, GLCE, GLDN, GLS2, GNAQ, GOLGA4, GPC1, GPNMB, GPR101, GPRIN1, GRM7, GSTO2, GZMB, H1-4, HCLS1, HERC5, HEXB, HIVEP2, HLA-C, HLA-DQB2, HMCN1, HMCN2, HMGB1, HS6ST2, IDE, IFNL3, IFT172, IGBP1C, ILF3, INHA, INTS1, IQGAP1, ITGB1, ITGB4, JMY, KANK4, KASH5, KAT6A, KCNC4, KCNH2, KCTD21, KDM4B, KDM6B, KHDRBS2, KIAA1217, KIAA2012, KIFAP3, KIFC1, KLK15, KMT2D, KMT5A, KMT5C, KRT10, KRT15, KRT2, KSR2, LARP1, LDB3, LENEP, LETM1, LIN52, LMTK2, LNPK, LRRC2, LRRC56, LRRC8C, LRRK2, LRTM3, LYG2, LYST, MAB21L4, MAGEL2, MAIP1, MAL, MAN2B2, MAP3K15, MAP3K9, MAP4, MAP4K4, MAPK15, MAST4, MED12, MEDAG, MEIOB, MESP1, MGAM, MGAM2, MIB1, MICALL2, MICB, MIDN, MIEF2, MISP, MMGT1, MMP8, MPZL2, MTF2, MTHFSD, MTMR7, MUC16, MUC4, MXRA5, MYBL2, MYH4, MYH9, MYO15A, NAIF1, NANOS1, NAPRT, NARF, NBEAL1, NCKAP1, NCOA2, NDUFC2, NDUFC2-KCTD14, NEK9, NEURL4, NFE2L3, NFKBIZ, NID2, NLRP5, NRCAM, NRG2, NT5C, NUFIP1, NUP85, NUP93, OGT, OR1S2, OR2C3, OR5M3, OR6N2, OR7C2, OR8D1, OR9G1, OTOF, PABPC1, PAK2, PCCB, PCDH18, PCDHA9, PCDHGA2, PCDHGA7, PDC, PDIA4, PER1, PEX1, PFKL, PHLPP1, PIAS2, PIK3R1, PJA1, PLA2G4F, POLD3, PPIL1, PPP1R10, PPRC1, PROSER1, PSEN2, PSG4, PSMC5, PSMG2, PTCD3, PTH2R, PTPRF, PURA, RAC1, RALBP1, RANBP10, RAPGEF2, RASA1, RBBP8, RBM3, RCHY1, RELCH, RHOBTB2, RIPK1, RMDN3, RNF114, RNF14, RNF40, RPL13, RPL34, RSKR, RTTN, RUSF1, SACM1L, SATB1, SCAF1, SENP6, SETD2, SGCE, SH3BP4, SHARPIN, SHOX2, SHQ1, SHROOM4, SIRT4, SKOR2, SLC25A3, SLC25A41, SLC30A5, SLC35A1, SLC35A5, SLC41A1, SLC6A19, SOX13, SOX17, SOX18, SPG11, SPICE1, SPINK5, SPMAP2L, SPOCK3, SRSF1, SSH2, STAG2, SUGT1, SUSD1, SYNE1, SYT7, TAF3, TBX4, TEKT2, TENM3, TFAP2A, TGM6, THOC2, TLCD1, TLR5, TLR8, TMC5, TMEM185B, TMEM269, TMPRSS11A, TNPO3, TOM1, TRAF4, TRIM15, TRIM71, TRIML2, TRIP12, TRMT5, TRMT61A, TRPC5, TRPS1, TSFM, TTLL5, TTN, TXLNG, U2SURP, UBR4, UBR7, UNC5A, USP1, USP42, USP8, VGLL3, VPS11, VPS28, VPS9D1, VWF, WFDC2, WIPF3, WNT6, WRNIP1, XPNPEP3, XRN2, XRRA1, ZAN, ZDHHC17, ZFC3H1, ZFR2, ZFYVE26, ZNF121, ZNF140, ZNF253, ZNF292, ZNF326, ZNF429, ZNF527, ZNF559, ZNF570, ZNF595, ZNF606, ZNF716, ZNF778, ZNF782, ZNF804B, ZNF839, ZNF91, ZNFX1

Column: 41467_2025_59871_MOESM4_ESM.xlsx-Supp_Data_2b_-_BCAC-Hugo_Symbol; 41467_2025_59871_MOESM4_ESM.xlsx-Supp_Data_2b_-_BCAC-HGNC_ID
Genes (788): A1CF, AAK1, AAMP, ABCA7, ABCB11, ABCB7, ABCC4, ABCD4, ABCF2, ABCF2-H2BK1, ABO, ACCS, ACE, ACTL6A, ACTN2, ACTN3, ACVRL1, ADAD2, ADAM23, ADAMTS1, ADAMTS7, ADAMTS9, ADAMTSL2, ADAMTSL3, ADGRB1, ADGRV1, ADNP2, AFG3L2, AGA, AHSA1, AKAP9, ALDH3B2, ALPK2, AMBN, AMPH, ANKRD34B, ANKS1A, ANO10, ANO6, ANTXRL, AP1M1, AP2A1, AP3B2, AP5B1, APCDD1L, APLP1, AQP8, ARAP1, ARAP3, ARHGAP27, ARHGAP28, ARHGEF1, ARHGEF11, ARHGEF3, ARHGEF38, ARHGEF4, ARID1A, ARID4A, ARID4B, ARMC2, ASGR1, ASIC1, ASXL1, ATG7, ATOSB, ATP2C1, ATP6AP1, ATR, B3GNT3, B3GNT6, B4GALT3, BAIAP2, BCL3, BCL9L, BCOR, BEND5, BICD1, BICRA, BICRAL, BLM, BRD10, BRD4, BRI3BP, BRINP2, BROX, BRSK2, BRWD1, BTBD8, C15orf61, C19orf25, CAAP1, CACNA1A, CACNA1G, CACNA2D4, CALM3, CAMK1G, CAMKK1, CARS1, CASP5, CASQ1, CCDC141, CCDC149, CCDC15, CCDC74A, CCDC88B, CCNA1, CCSER1, CD1E, CD79B, CD93, CDAN1, CDH16, CDH23, CDH8, CDHR2, CDK5RAP1, CDKN2A, CEBPZ, CELF2, CELSR3, CENPE, CENPH, CEP104, CEP164, CEP290, CEP350, CERKL, CERS1, CFAP36, CFHR4, CHD3, CHD8, CHERP, CHGA, CHRM5, CHRNA10, CHST2, CKAP2, CLCN1, CLNS1A, CMPK1, CNOT3, CNTN3, CNTN6, COL18A1, COL9A1, COMP, COPA, COQ4, CORO1B, COX17, CPED1, CPNE2, CPPED1, CRYGC, CSMD3, CTHRC1, CTNNA1, CTNNB1, CUL3, CWH43, CYLD, CYP2A6, CYP3A7-CYP3A51P, CYSLTR2, DAAM1, DAAM2, DAPK1, DAZAP2, DCAF5, DCAF8L2, DDX27, DDX46, DDX5, DENND4A, DHRS7, DICER1, DIP2B, DISP1, DLAT, DLGAP1, DLGAP2, DLL1, DLX2, DNAAF3, DNAH3, DNAJB6, DNMT1, DOCK9, DPAGT1, DRC10, DSCAML1, DSTYK, DTL, DVL1, E2F2, EARS2, ECEL1, ECI1, EDEM3, EEF2K, EFEMP2, EFHC1, EIF3C, EMB, ENTHD1, EPB41L3, EPHB6, ERBIN, ERC2, ESCO2, ETAA1, ETFA, EVPL, EXOC3, EXOC7, EXOSC9, EXPH5, EZHIP, FAM135B, FAM13A, FAM13B, FANCM, FASTKD5, FAT2, FAXDC2, FBN1, FBXL14, FBXO30, FBXO31, FBXW11, FDPS, FER1L5, FEZF1, FGD1, FGFR2, FHAD1, FHL3, FKBP15, FNTA, FOXO4, FOXRED2, FRY, GABRR3, GALE, GALNT13, GALNT2, GAMT, GBF1, GCOM1, GDAP2, GDF10, GDPD1, GFPT2, GGACT, GGNBP2, GGTLC2, GID8, GIMAP8, GJA9, GLCE, GOLGA4, GPHB5, GPR12, GPR151, GPR162, GPR180, GPR35, GPS1, GRID1, GRIK2, GRIK5, GRM1, GRM5, GTF3C4, GUCY1B1, GUSB, H1-2, HAPLN4, HCFC1, HCN4, HDAC7, HDAC9, HEATR5B, HECTD4, HERC1, HES1, HIF1AN, HIVEP3, HK2, HKDC1, HLA-A, HLA-C, HMGCR, HMGXB3, HNRNPA3, HNRNPUL2, HOOK3, HOXD10, HPGD, HPSE2, HRAS, HS3ST1, HSF5, HSPBAP1, HSPD1, HSPH1, HTR1E, HTR3C, HUS1B, IARS2, IFIH1, IFNB1, IFT122, IKBKB, IL1B, IL23R, IL6ST, IPO8, IQSEC2, IRS1, ISCU, ITCH, ITGAL, ITPR2, ITPRID2, ITPRIP, KANSL1, KCNH4, KCNIP2, KCNN1, KDM4B, KDM5B, KDM5D, KIAA1217, KIAA2012, KIF11, KIF13B, KIF20B, KIR3DL1, KLHDC7B, KLHL1, KLHL12, KLLN, KLRC3, KMT2D, KRT15, KRT36, KRT40, L3HYPDH, LAMA2, LAMC1, LAMP3, LATS1, LBH, LBR, LCP2, LENG9, LIFR, LILRB5, LINS1, LMBR1, LMTK2, LOXHD1, LRP1B, LRP5, LRP8, LRRIQ3, LRTM3, LTBP4, LYST, MAGEB4, MAGEC2, MAGEC3, MAN2A2, MAN2B2, MAP1A, MAP1LC3A, MAP3K21, MAP4K3, MAPK12, MAPK8IP3, MCOLN1, MCPH1, MDC1, MDM2, MED13, MED13L, MED14, MED22, MED24, MEGF8, MEIOC, MEP1B, MESP1, MEX3B, MFRP, MICAL1, MITD1, MLH1, MLLT6, MNDA, MPRIP, MRGPRX1, MROH7, MRPL10, MRPL15, MRPL40, MRPS11, MRPS18A, MSANTD4, MSL3, MUC16, MUC3A, MUC5AC, MUC5B, MYH10, MYH3, MYH8, MYH9, MYLIP, MYO3B, MYO5B, MYO5C, MYRFL, NACC1, NADK, NALCN, NAV3, NBAS, NCAPD2, NCBP1, NCBP2, NCOR1, NCOR2, NDRG3, NDST1, NEK2, NEURL3, NFE2, NFIB, NIF3L1, NLRP10, NLRP4, NLRP5, NLRP8, NOG, NOL6, NONO, NPAP1, NPFFR2, NPNT, NPR2, NR2C2, NR2E1, NRROS, NSD1, NSD3, NT5DC1, NTN5, NUAK1, NUCKS1, NUMB, NUP62, NVL, OMA1, OPA3, OR14C36, OR1N1, OR1S2, OR2A25, OR2B6, OR2M4, OR4F15, OR51A4, OR6M1, OR8U3, PAK4, PASD1, PCDH17, PCDH9, PCDHB15, PCDHGB6, PCED1A, PCGF5, PCLO, PDE10A, PDE5A, PDE8A, PDS5B, PEG3, PEX1, PFAS, PFN1, PHF21A, PHF21B, PIGO, PIGS, PIK3CA, PIKFYVE, PJA1, PKD2, PLA1A, PLAA, PLAGL2, PLCE1, PLEKHB2, PLK4, PLK5, PLXNA2, PML, PNCK, PNPLA7, POGLUT1, POLR2M, POM121, POR, POU2F2, PPARGC1A, PPFIA1, PPP1R10, PPP2R2A, PRCP, PRDM5, PRKAG2, PRMT2IP, PROKR2, PRPF40B, PRPF8, PRR36, PRSS35, PSMA6, PSMD3, PTCRA, PTGIR, PTPN22, PTPRC, PTPRG, PYCR3, QKI, QTMAN, QTRT2, RAB37, RAD54L, RAI1, RAPGEF6, RASA3, RASGEF1B, RBM19, RBM45, RBMS2, RBMXL3, RCAN1, RELB, RELN, REPIN1, RFT1, RGR, RMDN2, RNF10, RNF17, RNF39, RO60, RPL22, RPS6, RPS6KA1, RPS6KC1, RRAGB, RUSC2, S1PR5, SACK1H, SAMM50, SARM1, SART1, SBF2, SBNO2, SCEL, SEC24A, SEMA3A, SEMA3D, SEMA3E, SEMA6B, SEPTIN6, SERPINB9, SETBP1, SETD1B, SETX, SEZ6L, SFI1, SH2D5, SHANK2, SHROOM2, SIK2, SIKE1, SIL1, SINHCAF, SIRPB1, SKIC3, SLAMF1, SLC1A3, SLC22A11, SLC22A23, SLC23A2, SLC25A24, SLC34A1, SLC35E2B, SLC38A11, SLC44A3, SLC44A4, SLC5A5, SLC5A8, SLC7A1, SLC7A14, SLC9A2, SLC9A4, SLC9A9, SLCO1A2, SLCO1B3-SLCO1B7, SLCO4A1, SLK, SMARCB1, SMC3, SMC5, SMG1, SMIM13, SMOC2, SNRNP200, SNRNP35, SOBP, SOWAHC, SOX1, SPAG17, SPATA13, SPATA31D1, SPATA7, SPCS2, SPECC1, SPHKAP, SPMAP2, SPNS3, SPOCK3, SPPL2C, SPRED3, SPTBN5, SPTY2D1, SREBF1, SRL, SRRM1, STAMBPL1, STMN3, SUN3, SUZ12, SYTL2, TAAR9, TANC1, TANC2, TARM1, TAS1R1, TAS2R13, TAS2R19, TBC1D4, TCL1A, TDRD1, TDRD5, TDRD7, TEAD2, TECPR1, TECR, TEKT4, TENM2, TENM3, TEX13A, TEX15, TF, TGIF2-RAB5IF, TGS1, THBS1, THSD4, THSD7A, TIAM1, TICRR, TJP3, TLR4, TMCO2, TMEM131, TMEM147, TMEM212, TMEM222, TMEM231, TMEM237, TMOD1, TMTC1, TNIK, TNRC18, TNS2, TOP1MT, TOP3B, TOX, TOX2, TP53, TPMT, TPP2, TRAPPC1, TRIM6, TRIM6-TRIM34, TRPC1, TRPC7, TRRAP, TSSK2, TTF1, TTLL10, TTN, TTYH3, TUB, TUBB3, TXNDC5, UBB, UBE3A, UBR5, UGGT2, UGT2A3, UIMC1, ULK4, UNC79, UPK1A, USF3, USP24, USP26, USP40, VCP, VCPIP1, VEZT, VIL1, VPS13B, VPS39, VSIG10L, WDFY4, WDHD1, WDR7, WDR90, WDTC1, WIF1, WNT7A, WWC2, WWOX, XIRP1, XXYLT1, YEATS2, YTHDF3, ZACN, ZAN, ZBBX, ZBTB33, ZBTB7A, ZC3H18, ZC3HAV1, ZDHHC3, ZDHHC6, ZEB1, ZEB2, ZFP41, ZFPM1, ZFX, ZFYVE26, ZGRF1, ZMIZ1, ZMYM2, ZNF134, ZNF135, ZNF16, ZNF226, ZNF292, ZNF334, ZNF407, ZNF423, ZNF462, ZNF468, ZNF492, ZNF530, ZNF532, ZNF579, ZNF614, ZNF618, ZNF714, ZNF747, ZNF816, ZNF875, ZP4

Column: 41467_2025_59871_MOESM4_ESM.xlsx-Supp_Data_2b_-_BCAC-Gene
Genes (787): A1CF, AAK1, AAMP, ABCA7, ABCB11, ABCB7, ABCC4, ABCD4, ABCF2, ABCF2-H2BK1, ABO, ACCS, ACE, ACTL6A, ACTN2, ACTN3, ACVRL1, ADAD2, ADAM23, ADAMTS1, ADAMTS7, ADAMTS9, ADAMTSL2, ADAMTSL3, ADGRB1, ADGRV1, ADNP2, AFG3L2, AGA, AHSA1, AKAP9, ALDH3B2, ALPK2, AMBN, AMPH, ANKRD34B, ANKS1A, ANO10, ANO6, ANTXRL, AP1M1, AP2A1, AP3B2, AP5B1, APCDD1L, APLP1, AQP8, ARAP1, ARAP3, ARHGAP27, ARHGAP28, ARHGEF1, ARHGEF11, ARHGEF3, ARHGEF38, ARHGEF4, ARID1A, ARID4A, ARID4B, ARMC2, ASGR1, ASIC1, ASXL1, ATG7, ATOSB, ATP2C1, ATP6AP1, ATR, B3GNT3, B3GNT6, B4GALT3, BAIAP2, BCL3, BCL9L, BCOR, BEND5, BICD1, BICRA, BICRAL, BLM, BRD10, BRD4, BRI3BP, BRINP2, BROX, BRSK2, BRWD1, BTBD8, C15orf61, C19orf25, CAAP1, CACNA1A, CACNA1G, CACNA2D4, CALM3, CAMK1G, CAMKK1, CARS1, CASP5, CASQ1, CCDC141, CCDC149, CCDC15, CCDC74A, CCDC88B, CCNA1, CCSER1, CD1E, CD79B, CD93, CDAN1, CDH16, CDH23, CDH8, CDHR2, CDK5RAP1, CDKN2A, CEBPZ, CELF2, CELSR3, CENPE, CENPH, CEP104, CEP164, CEP290, CEP350, CERKL, CERS1, CFAP36, CFHR4, CHD3, CHD8, CHERP, CHGA, CHRM5, CHRNA10, CHST2, CKAP2, CLCN1, CLNS1A, CMPK1, CNOT3, CNTN3, CNTN6, COL18A1, COL9A1, COMP, COPA, COQ4, CORO1B, COX17, CPED1, CPNE2, CPPED1, CRYGC, CSMD3, CTHRC1, CTNNA1, CTNNB1, CUL3, CWH43, CYLD, CYP2A6, CYP3A7-CYP3A51P, CYSLTR2, DAAM1, DAAM2, DAPK1, DAZAP2, DCAF5, DCAF8L2, DDX27, DDX46, DDX5, DENND4A, DHRS7, DICER1, DIP2B, DISP1, DLAT, DLGAP1, DLGAP2, DLL1, DLX2, DNAAF3, DNAH3, DNAJB6, DNMT1, DOCK9, DPAGT1, DRC10, DSCAML1, DSTYK, DTL, DVL1, E2F2, EARS2, ECEL1, ECI1, EDEM3, EEF2K, EFEMP2, EFHC1, EIF3C, EMB, ENTHD1, EPB41L3, EPHB6, ERBIN, ERC2, ESCO2, ETAA1, ETFA, EVPL, EXOC3, EXOC7, EXOSC9, EXPH5, EZHIP, FAM135B, FAM13A, FAM13B, FANCM, FASTKD5, FAT2, FAXDC2, FBN1, FBXL14, FBXO30, FBXO31, FBXW11, FDPS, FER1L5, FEZF1, FGD1, FGFR2, FHAD1, FHL3, FKBP15, FNTA, FOXO4, FOXRED2, FRY, GABRR3, GALE, GALNT2, GAMT, GBF1, GCOM1, GDAP2, GDF10, GDPD1, GFPT2, GGACT, GGNBP2, GGTLC2, GID8, GIMAP8, GJA9, GLCE, GOLGA4, GPHB5, GPR12, GPR151, GPR162, GPR180, GPR35, GPS1, GRID1, GRIK2, GRIK5, GRM1, GRM5, GTF3C4, GUCY1B1, GUSB, H1-2, HAPLN4, HCFC1, HCN4, HDAC7, HDAC9, HEATR5B, HECTD4, HERC1, HES1, HIF1AN, HIVEP3, HK2, HKDC1, HLA-A, HLA-C, HMGCR, HMGXB3, HNRNPA3, HNRNPUL2, HOOK3, HOXD10, HPGD, HPSE2, HRAS, HS3ST1, HSF5, HSPBAP1, HSPD1, HSPH1, HTR1E, HTR3C, HUS1B, IARS2, IFIH1, IFNB1, IFT122, IKBKB, IL1B, IL23R, IL6ST, IPO8, IQSEC2, IRS1, ISCU, ITCH, ITGAL, ITPR2, ITPRID2, ITPRIP, KANSL1, KCNH4, KCNIP2, KCNN1, KDM4B, KDM5B, KDM5D, KIAA1217, KIAA2012, KIF11, KIF13B, KIF20B, KIR3DL1, KLHDC7B, KLHL1, KLHL12, KLLN, KLRC3, KMT2D, KRT15, KRT36, KRT40, L3HYPDH, LAMA2, LAMC1, LAMP3, LATS1, LBH, LBR, LCP2, LENG9, LIFR, LILRB5, LINS1, LMBR1, LMTK2, LOXHD1, LRP1B, LRP5, LRP8, LRRIQ3, LRTM3, LTBP4, LYST, MAGEB4, MAGEC2, MAGEC3, MAN2A2, MAN2B2, MAP1A, MAP1LC3A, MAP3K21, MAP4K3, MAPK12, MAPK8IP3, MCOLN1, MCPH1, MDC1, MDM2, MED13, MED13L, MED14, MED22, MED24, MEGF8, MEIOC, MEP1B, MESP1, MEX3B, MFRP, MICAL1, MITD1, MLH1, MLLT6, MNDA, MPRIP, MRGPRX1, MROH7, MRPL10, MRPL15, MRPL40, MRPS11, MRPS18A, MSANTD4, MSL3, MUC16, MUC3A, MUC5AC, MUC5B, MYH10, MYH3, MYH8, MYH9, MYLIP, MYO3B, MYO5B, MYO5C, MYRFL, NACC1, NADK, NALCN, NAV3, NBAS, NCAPD2, NCBP1, NCBP2, NCOR1, NCOR2, NDRG3, NDST1, NEK2, NEURL3, NFE2, NFIB, NIF3L1, NLRP10, NLRP4, NLRP5, NLRP8, NOG, NOL6, NONO, NPAP1, NPFFR2, NPNT, NPR2, NR2C2, NR2E1, NRROS, NSD1, NSD3, NT5DC1, NTN5, NUAK1, NUCKS1, NUMB, NUP62, NVL, OMA1, OPA3, OR14C36, OR1N1, OR1S2, OR2A25, OR2B6, OR2M4, OR4F15, OR51A4, OR6M1, OR8U3, PAK4, PASD1, PCDH17, PCDH9, PCDHB15, PCDHGB6, PCED1A, PCGF5, PCLO, PDE10A, PDE5A, PDE8A, PDS5B, PEG3, PEX1, PFAS, PFN1, PHF21A, PHF21B, PIGO, PIGS, PIK3CA, PIKFYVE, PJA1, PKD2, PLA1A, PLAA, PLAGL2, PLCE1, PLEKHB2, PLK4, PLK5, PLXNA2, PML, PNCK, PNPLA7, POGLUT1, POLR2M, POM121, POR, POU2F2, PPARGC1A, PPFIA1, PPP1R10, PPP2R2A, PRCP, PRDM5, PRKAG2, PRMT2IP, PROKR2, PRPF40B, PRPF8, PRR36, PRSS35, PSMA6, PSMD3, PTCRA, PTGIR, PTPN22, PTPRC, PTPRG, PYCR3, QKI, QTMAN, QTRT2, RAB37, RAD54L, RAI1, RAPGEF6, RASA3, RASGEF1B, RBM19, RBM45, RBMS2, RBMXL3, RCAN1, RELB, RELN, REPIN1, RFT1, RGR, RMDN2, RNF10, RNF17, RNF39, RO60, RPL22, RPS6, RPS6KA1, RPS6KC1, RRAGB, RUSC2, S1PR5, SACK1H, SAMM50, SARM1, SART1, SBF2, SBNO2, SCEL, SEC24A, SEMA3A, SEMA3D, SEMA3E, SEMA6B, SEPTIN6, SERPINB9, SETBP1, SETD1B, SETX, SEZ6L, SFI1, SH2D5, SHANK2, SHROOM2, SIK2, SIKE1, SIL1, SINHCAF, SIRPB1, SKIC3, SLAMF1, SLC1A3, SLC22A11, SLC22A23, SLC23A2, SLC25A24, SLC34A1, SLC35E2B, SLC38A11, SLC44A3, SLC44A4, SLC5A5, SLC5A8, SLC7A1, SLC7A14, SLC9A2, SLC9A4, SLC9A9, SLCO1A2, SLCO1B3-SLCO1B7, SLCO4A1, SLK, SMARCB1, SMC3, SMC5, SMG1, SMIM13, SMOC2, SNRNP200, SNRNP35, SOBP, SOWAHC, SOX1, SPAG17, SPATA13, SPATA31D1, SPATA7, SPCS2, SPECC1, SPHKAP, SPMAP2, SPNS3, SPOCK3, SPPL2C, SPRED3, SPTBN5, SPTY2D1, SREBF1, SRL, SRRM1, STAMBPL1, STMN3, SUN3, SUZ12, SYTL2, TAAR9, TANC1, TANC2, TARM1, TAS1R1, TAS2R13, TAS2R19, TBC1D4, TCL1A, TDRD1, TDRD5, TDRD7, TEAD2, TECPR1, TECR, TEKT4, TENM2, TENM3, TEX13A, TEX15, TF, TGIF2-RAB5IF, TGS1, THBS1, THSD4, THSD7A, TIAM1, TICRR, TJP3, TLR4, TMCO2, TMEM131, TMEM147, TMEM212, TMEM222, TMEM231, TMEM237, TMOD1, TMTC1, TNIK, TNRC18, TNS2, TOP1MT, TOP3B, TOX, TOX2, TP53, TPMT, TPP2, TRAPPC1, TRIM6, TRIM6-TRIM34, TRPC1, TRPC7, TRRAP, TSSK2, TTF1, TTLL10, TTN, TTYH3, TUB, TUBB3, TXNDC5, UBB, UBE3A, UBR5, UGGT2, UGT2A3, UIMC1, ULK4, UNC79, UPK1A, USF3, USP24, USP26, USP40, VCP, VCPIP1, VEZT, VIL1, VPS13B, VPS39, VSIG10L, WDFY4, WDHD1, WDR7, WDR90, WDTC1, WIF1, WNT7A, WWC2, WWOX, XIRP1, XXYLT1, YEATS2, YTHDF3, ZACN, ZAN, ZBBX, ZBTB33, ZBTB7A, ZC3H18, ZC3HAV1, ZDHHC3, ZDHHC6, ZEB1, ZEB2, ZFP41, ZFPM1, ZFX, ZFYVE26, ZGRF1, ZMIZ1, ZMYM2, ZNF134, ZNF135, ZNF16, ZNF226, ZNF292, ZNF334, ZNF407, ZNF423, ZNF462, ZNF468, ZNF492, ZNF530, ZNF532, ZNF579, ZNF614, ZNF618, ZNF714, ZNF747, ZNF816, ZNF875, ZP4

Column: 41467_2025_59871_MOESM4_ESM.xlsx-Supp_Data_2c_-_Other-Hugo_Symbol; 41467_2025_59871_MOESM4_ESM.xlsx-Supp_Data_2c_-_Other-Gene; 41467_2025_59871_MOESM4_ESM.xlsx-Supp_Data_2c_-_Other-HGNC_ID
Genes (203): ADGRB1, ADGRG7, ADGRL3, ADGRV1, ALDH8A1, APLP2, APOBR, ARHGEF19, ARMC3, ARV1, ATN1, ATP5F1B, ATP7A, ATXN7, BAP1, BBS7, BCR, BSG, C2CD4B, C7, CABP5, CASKIN2, CDYL2, CES3, CHD9, CHRNA4, CITED2, CLCN5, CNTRL, COL11A2, CSMD1, CST9L, CUL4B, CYB5R4, CYP2A6, DAAM1, DACT2, DDX5, DDX56, DDX60, DISP2, DLL3, DNAH14, DNAJB13, DNAJC21, DNMT3A, DPP10, DSTYK, DYNC1H1, FAM47B, FAS, FCER1G, FDPS, FHOD3, FOXF2, GALNT5, GLIS2, GOLGA6L2, GPR107, HDAC4, HERC2, HHATL, HLA-A, HLA-B, HLA-DRB5, HOXD1, HRAS, IGSF21, IMPDH1, INPPL1, INTS7, IQSEC3, ITIH2, ITSN2, JAG1, KAT2B, KCNK10, KIF21B, KIF2B, KLHL32, KPRP, KRTAP5-5, LAMA2, LIPG, LRCH4, LRP8, MAGEC1, MAGEC3, MAGEL2, MAGI2, MEI1, MGAT4A, MIB2, MIOS, MOV10L1, MROH2B, MUC16, MUC4, MYH9, MYO1A, MYO5A, MYOF, NALF2, NDUFAF8, NEMF, NFATC3, NKX2-3, NLRP3, NOTCH1, NOVA2, NPEPPS, NR2C1, NR2F2, NRDE2, NTAN1, NUMA1, OR2H1, OR4C5, OR4D5, OR52I1, OR5M9, PACS1, PBXIP1, PCCB, PCDHA10, PDS5B, PEX5, PHF24, PHLDA1, PKHD1, PLCH1, PLEKHM1, PLEKHM3, PMS2, POLE, POU3F3, PREX2, PRKCSH, PRKG2, PRPF40B, PSD4, PTGIR, PTPRD, PURA, RAD50, RASGEF1C, RAX2, RBM33, RBMX, RGL2, RIMS2, RPAP1, RTL9, S100B, SASH1, SCFD2, SCN4A, SEMA6A, SF3A2, SFI1, SH3BP5, SLCO1B3, SLCO1B3-SLCO1B7, SON, SORCS2, SORL1, SOS1, SRPK1, SYNE1, TANC2, TAS1R1, TBC1D9B, TDRD12, TDRKH, TIMM17B, TMEM8B, TP63, TPP2, TPR, TRIM37, TRIM67, TRPM3, TSPYL6, TUBAL3, UBN2, UBXN11, UNC13C, USP34, VSIG4, WDR45, WDTC1, ZBTB47, ZC3H3, ZFP90, ZFX, ZNF317, ZNF479, ZNF557, ZNF697, ZNF701, ZNF729, ZNF827, ZP1

Column: 41467_2025_59871_MOESM8_ESM.xlsx-S_Fig_11-z-scores-Source_data_for_Supplementary_Figure_11
Genes (8): AXIN2, CCND1, CTNNB1, DKK4, MYC, NOTUM, SP5, ZNRF3
